Gene lists read by software from the paper's tables and supplementary files (Rummagene). Names were converted to human gene symbols, whatever the organism studied; row order is not kept.

Genes (55): ADGRB1 AKAP5 AMPH ANK3 ANKS1B APOE ARC ATP6V0C BAALC CADM3 CHRNE CNIH2 CNTN1 CNTN5 DOK7 EGFLAM EGR3 EPHB2 FABP5 FRMPD4 FXYD6 GABRA5 GJD2 GRM4 GUCY1A1 HTR2A ITGA2 KALRN KCNA4 KCTD12 LIN7A LZTS3 MAPK8IP2 MEF2C NEFL NETO1 NPTX2 NRGN NTRK3 PCSK1 PRKAR2B PRKCZ PTPRN RGS7BP RIMS1 RIMS2 SAMD14 SLC22A3 SLC6A6 SNCG STX1B SYN3 SYPL2 SYT7 UNC13A
Column: 41467_2026_69337_MOESM6_ESM.xlsx-Fig_7b-d-GO_Pathway

Paper: PMC12910011
